Gene lists read by software from the paper's tables and supplementary files (Rummagene). Names were converted to human gene symbols, whatever the organism studied; row order is not kept.

Genes (14): CXCL8 RPS9 ICAM1 HMOX1 CYP1A1 IL1B CCL2 GPX1 HP IL6 PRDX6 NQO1 SOD1 SDHA
Column: 1751-0147-55-18.pdf-4-GPI

Genes (6): SDHA RPS9 GAPDH ATP5MC1 ACTB GPI
Column: 1751-0147-55-18.nxml--Liver; 1751-0147-55-18.nxml--Unnamed_3
Caption: Gene-specific primer pairs obtained from Eurofins MWG Operon were designed using Primer**3**  Average expression stability ranking of six candidate reference genes used in liver and duodenal mucosa tissue to their stability score MGeneSDHAGAPDHGPIATP5G1ACTBRPS9

Paper: PMC3599961
